Paper: PMC11563680
Source: Rummagene, which extracts columns of genes from supplementary tables. Genes are given as human symbols even where the study used another organism, and not in the table's order.

Column: jci-134-183366-s272.xlsx-Fig_S11A-id; jci-134-183366-s272.xlsx-Fig_S11B-id
Genes (7): CD274, COL1A1, COL1A2, COL3A1, COL4A1, CXCL12, IGF2
